Paper: PMC12010967
Gene lists read by software from the paper's tables and supplementary files (Rummagene). Names were converted to human gene symbols, whatever the organism studied; row order is not kept.

Column: ccr-24-2890_supplementary_file_s3_suppfs3.xlsx-3_GENES_OF_INTEREST_mut-TCGA_mutated_29_loci
Genes (28): RB1 EP300 ZFP36L1 RHOA CDKN2A PAIP1 NFE2L2 TSC1 FBXW7 ELF3 PIK3CA FOXA1 KLF5 FOXQ1 RXRA HRAS TXNIP STAG2 ARID1A CDKN1A TP53 CCND3 ERCC2 FGFR3 KDM6A BTG2 ERBB3 RHOB

Column: ccr-24-2890_supplementary_file_s3_suppfs3.xlsx-3_GENES_OF_INTEREST_mut-Abacus_trial_mutated_genes_40_loci
Genes (38): ASXL1 DNMT3A RAD21 CCNE1 PIK3CA MYCL MCL1 KDM6A CDK8 CDKN1B FGFR1 CREBBP TSC1 CDKN1A MTAP ZNF703 FBXW7 FGF10 CDKN2A NF2 CDK12 BRAF CDKN2B ERBB2 AKT2 NSD3 TET2 MDM2 STAG2 TP53 RB1 CCND3 MYC PTPN11 ARID1A RBM10 RICTOR FGFR3

Column: ccr-24-2890_supplementary_file_s3_suppfs3.xlsx-3_GENES_OF_INTEREST_mut-BROCA_panel_84_loci
Genes (84): BARD1 E2F1 PAXIP1 BAP1 RB1 MSH6 PPM1D ATR ERCC4 BLM DDB1 FANCF NBN PIK3CA PTEN RAD51D ATM RAD51 POLE SMARCA4 USP28 XRCC5 MRE11 RBBP8 FANCE CHEK2 XPC CDK12 XPA RECQL DCLRE1C ERCC1 RAD50 UIMC1 UBE2T XRCC2 EZH2 POLQ BRIP1 XRCC3 FANCB RIF1 PMS2 ERCC6 FANCG ERCC2 BABAM1 GEN1 RAD51B ERCC5 CHD4 SLX4 FANCM ERCC3 BRCA1 MAD2L2 WRN CDH4 BRCC3 TP53BP1 BRCA2 BABAM2 ID4 FANCA FANCI TP53 XRCC6 MSH2 ABRAXAS1 NEIL1 CHEK1 PRKDC PALB2 RINT1 TOPBP1 RAD51C POLD1 LIG4 HELQ FANCC PARP1 FANCL XRCC4 MLH1

Column: ccr-24-2890_supplementary_file_s3_suppfs3.xlsx-4_SNVs_TCGA-GeneName
Genes (23): HRAS FGFR3 CDKN1A RHOB CCND3 NFE2L2 CDKN2A KDM6A STAG2 EP300 TP53 ZFP36L1 ARID1A PIK3CA RHOA ELF3 TSC1 RB1 ERCC2 FOXQ1 FOXA1 FBXW7 ERBB3

Column: ccr-24-2890_supplementary_file_s3_suppfs3.xlsx-5_DELS_TCGA-GeneName
Genes (10): FOXQ1 FOXA1 TP53 ZFP36L1 ELF3 ARID1A CDKN1A TXNIP KDM6A CDKN2A

Column: ccr-24-2890_supplementary_file_s3_suppfs3.xlsx-6_SNVs_Abacus-GeneName
Genes (34): FGF10 BRAF TET2 TSC1 CDKN1A ZNF703 FGFR1 RICTOR ERBB2 CCND3 FBXW7 CDK8 DNMT3A CCNE1 NSD3 RB1 KDM6A TP53 MCL1 FGFR3 TERT CDKN2A PIK3CA PTPN11 MYC STAG2 ARID1A CDKN1B MDM2 ASXL1 CREBBP RBM10 RAD21 CDK12

Column: ccr-24-2890_supplementary_file_s3_suppfs3.xlsx-7_DELS_Abacus-GeneName
Genes (9): TET2 CREBBP CDKN1A RBM10 ZNF703 KDM6A CDKN2A TP53 ARID1A

Column: ccr-24-2890_supplementary_file_s3_suppfs3.xlsx-8_SNVs_BROCA-GeneName
Genes (52): FANCC CHEK1 PTEN MRE11 ERCC2 TP53 RAD50 SMARCA4 DDB1 CDH4 XRCC2 BRCA1 DCLRE1C SLX4 HELQ PIK3CA MAD2L2 CHD4 NEIL1 XRCC6 ERCC4 TP53BP1 ERCC1 FANCA XPC RIF1 LIG4 FANCM FANCI XRCC4 UIMC1 RBBP8 ATR RB1 BARD1 PRKDC POLE CDK12 WRN PMS2 XRCC3 NBN ID4 BLM FANCB USP28 PARP1 BRCA2 POLD1 PPM1D ATM FANCE

Column: ccr-24-2890_supplementary_file_s3_suppfs3.xlsx-9_DELS_BROCA-GeneName
Genes (5): POLQ SMARCA4 PTEN TP53 PARP1

Column: ccr-24-2890_supplementary_file_s4_suppfs4.xlsx-GLOBAL_RESULTS-5_gene_3
Genes (44): ZMIZ1 SIRAL2 CHEK2 SLC37A3 RBL1 FGFR3 RHOA ZNF609 SERAC1 TRMT5 GLT8D1 UPF2 LRRC58 TXNDC12 AK7 ALDH6A1 CARD8 ATP8B4 MANSC1 SDHC TFB2M SEC31B NKIRAS1 SAXO6 PLOD3 RP9 GABPB1 RC3H2 KCNG3 PTPRT ACOT8 TIMM29 RABGEF1 LGALS3 PHC1 IER3IP1 DDX41 ARID4B INTS11 CAD GFPT1 APOM EXOC3L4 IL15

Column: ccr-24-2890_supplementary_file_s4_suppfs4.xlsx-GLOBAL_RESULTS-3_gene_6
Genes (39): GGPS1 GSKIP HSCB ZNHIT1 M6PR AAK1 SLC27A2 OAZ2 ANXA4 INPP4B SLC38A6 TMEM67 RPL15 ZBTB6 FBXL16 BTF3L4 RAB11B ATRAID CNST HSP90B1 BBS9 CARM1 FAM193B ZSWIM3 ELMO2 C6orf47 TACC3 LIN52 GTF2H5 MTA3 RAB19 BORCS5 DHTKD1 ODAD1 TAS1R3 SPCS1 DLGAP5 CNOT2 SMC1B

Column: ccr-24-2890_supplementary_file_s5_suppfs5.xlsx-5_Core_genes_1q21_-_13q14-SYMBOL
Genes (285): GPHRB INTS3 SF3B4 SERPINE3 NEK5 TUFT1 TXNIP GABPB2 DGKH COG6 CRCT1 SMCP PHF11 LRRC63 ZBTB7B WDFY2 SLC39A1 RORC SPRYD7 PCDH8 UBE2Q1 SELENBP1 KBTBD7 BCL9 ILF2 OAZ3 NPR1 TCHH RFX5 ACP6 CCDC122 RB1 MLNR EFNA3 PDZK1 RPTN SNAPIN SPRR2E KCNRG NUDT17 UBAP2L OLFM4 VWA8 H2AC18 ESD CGN FLG2 WBP4 NUDT15 RAB13 C2CD4D BOLA1 KCTD4 TMEM272 ALG11 S100A1 CRTC2 H3C14 ARL11 SHE SHC1 NBPF10 NBPF9 FAM124A ANKRD35 LPAR6 PSMB4 TCHHL1 LCE2B ATP7B RNF115 S100A8 PIP5K1A GTF2F2 FLG NBPF15 TARS2 NBPF19 ARNT RUMY4 RBM8A CERS2 H2BC18 ATP8B2 CKAP2 NOTCH2NLA NAA16 SLC25A30 FLAD1 ZC3H13 ECM1 RUBCNL NUP210L SUCLA2 H2AC19 PMVK SPRR5 CPB2 SNX27 CBY2 ZNF687 H4C14 FNDC3A NBPF14 POLR3GL SETDB1 SUGT1 CA14 H3-7 SLC25A15 LACC1 S100A13 S100A16 IVL KBTBD6 GPALPP1 LCE3D SEMA6C PDE4DIP ELF1 LCE3E PSMD4 LINGO4 EPSTI1 SPRR2F GPHRA S100A7A PLEKHO1 RCBTB2 MINDY1 RGCC HAX1 RNASEH2B LCE3A PPIAL4H LCE1F EBPL LCP1 TSC22D1 CTSS HNRNPA1L2 LCE1E ADAR ENSA CYSLTR2 JTB KPNA3 MTMR11 DHRS12 DLEU7 S100A7 THSD1 RPRD2 PRKAB2 CRNN AQP10 NUFIP1 CTSK CELF3 ITM2B PGLYRP4 THEM4 VPS36 HRNR S100A14 S100A6 VPS45 S100A12 MED4 SPRR1A LORICRIN LRCH1 CD160 MRPL9 ADAMTSL4 HYDIN HJV S100A2 THEM5 IL6R MRPS21 NBPF12 CHTOP MRPS31 DCST1 MLLT11 S100A4 CREB3L4 SETDB2 TPM3 POLR3C FMO5 SRGAP2B H2AC20 APH1A ADAM15 SPRR4 PIAS3 CHRNB2 POGZ PEX11B FOXO1 ENOX1 ANP32E SPRR1B AKAP11 OTUD7B NBPF11 NUDT4B ERICH6B NEK3 FAM216B SCNM1 KPRP ANKRD34A ANXA9 VPS72 LCE1B GJA5 BNIPL EFNA4 LHFPL6 SV2A S100A9 HTR2A CDC42SE1 SERP2 H3C13 SPRR2B CNMD GOLPH3L PBXIP1 SLC27A3 LYSMD1 DENND4B PI4KB LENEP CAB39L KCNN3 SIAH3 H2AC21 S100A10 S100A11 SPRR3 TDRD10 RUMY3 S100A5 ITGA10 TNFSF11 TIPE2 H2BC21 SPRR2D H3C15 RPS27 TMOD4 TRIM13 DNAJC15 CKS1B FCGR1A MCL1 TPT1 COG3 CDADC1 LIX1L PRUNE1 CCDC70 CIART GATAD2B SPRR2A PGLYRP3 PYGO2 NOTCH2NLC RIIAD1 CHD1L S100A3 MTRF1 TDRKH HORMAD1 NOTCH2NLB PRR9 NBPF20 PRPF3 DCST2 RCBTB1 INTS6

Column: ccr-24-2890_supplementary_file_s5_suppfs5.xlsx-7_Core_genes_KEGG_categories-PROBE
Genes (98): FGFR3 FASLG HGF CSF2 GDF5 IL17B IL1B IL6R CXCR2 FAS PDGFRA TNFRSF13C CXCL5 MMP1 IFNK CCL3 EDA2R CD70 IL12A CSF3R TNFRSF13B IL12RB1 CCR1 IFNB1 TNFRSF10A IFNA21 CCL4L2 CD40LG CCL4 OSM IL18 IL4R BMP2 CCR6 MMP9 CD27 CXCR4 CCR8 TNFSF10 IL11 CCL24 EDAR CLCF1 TNFSF8 CXCL2 IFNG IL1RAP PF4V1 TNFRSF4 LTB LEP TNFRSF8 OSMR LIF TNFRSF17 TNFRSF10C LTA IL20RA TNFSF14 CCL19 IL24 TNFRSF9 IL1R2 TNFRSF25 IL1A MYC TGFBR1 IL21R CCL17 CX3CR1 TNFRSF12A CXCL16 CSF3 EGFR INHBA CCL3L3 THBS1 CXCL8 IFNE CXCL6 CCR5 CXCR1 CXCL13 IL5RA PDGFRB IL7R CXCL10 IL12B EPO EGF CCL21 IL10RA CDKN2A CCL22 CCL26 CXCL1 CSF1 IL18RAP

Column: ccr-24-2890_supplementary_table_s1_suppst1.pdf-0-Antibody
Genes (16): PDCD1 CD14 CD33 CD19 IL7R ICOS CD8A CD4 VSIR EOMES NCAM1 CD27 CTLA4 CD28 FUT4 CD274
